Paper: PMC12173970
Gene lists read by software from the paper's tables and supplementary files (Rummagene). Names were converted to human gene symbols, whatever the organism studied; row order is not kept.

Column: 40801_2025_Article_490.nxml-Table_1-Nearby_genes
Genes (14): ESR1, MRPL35, TMEM106B, SORCS3, PKHD1, BPTF, RBMS3, NCAM1, AGBL5, CACNA2D1, LHFPL2, CYP7B1, DCC, NEK7
